Gene lists read by software from the paper's tables and supplementary files (Rummagene). Names were converted to human gene symbols, whatever the organism studied; row order is not kept.

Genes (16): CXCL1 PF4 CXCL13 CXCL3 PPBP CXCL17 CXCL6 CXCL12 CXCL5 CXCL2 CXCL11 CXCL10 CXCL9 CXCL14 CXCL8 CXCL16
Column: 41598_2022_Article_6877.nxml--Clinical_stage_n
Caption: with normal tissue. The findings revealed that the expression levels of CXCL9, CXCL10, CXCL11, CXCL1**2**  Correlation between CXCL expression and tumor stage in DLBCL (TCGA)CharacteristicCXCL1Low expressionCXCL2CXCL3CXCL4CXCL5CXCL6CXCL7CXCL8CXCL9CXCL10CXCL11CXCL12CXCL13CXCL14CXCL16CXCL17

Paper: PMC8857324
